Source: Rummagene, which extracts columns of genes from supplementary tables. Genes are given as human symbols even where the study used another organism, and not in the table's order.

Genes (154): ACADSB ACLY ADAM22 AGT AK3 ALDH2 ALDH7A1 ANXA2 APBA1 AQP3 ARF3 ARHGAP5 ARRDC3 ASS1 ATOH1 ATP6V0D2 B3GNT5 BAZ1A BCL6 BICD2 BIN1 C4BPA CAMK2D CAPN6 CARD10 CCL26 CD36 CD4 CD48 CDKN1C CFHR3 CFL2 CITED2 CLCF1 COL1A2 CTSZ CXCL11 CYP4Z1 DDOST DEFA5 DHX57 DLG3 DLX5 DMBT1 DRD2 ECPAS EFNB2 EIF2B1 FAM163A FBLN5 FDPS FGFBP1 FXYD6 GGT5 GNA12 GSTM2 GTF3C6 HECA HERPUD2 HNRNPDL HSPG2 IL6 ITGA3 ITGB3 JMY KCNIP2 KCNJ11 KCNJ3 KLF1 LDLR LIN28B LPGAT1 LRRC59 LSM1 LY6K LY96 LYST MAFB MAK16 MANF MAPK3 MB MLF2 MLXIPL MORF4L2 MRPL12 MRPS31 MTUS2 NCF1 NDEL1 NDUFA2 NFASC NGEF NKD1 NOVA2 NPSR1 NPTX2 NR1D2 NR4A2 NUAK1 OR52B2 OR52N2 P2RX7 PADI3 PFKFB1 PGBD3 PINK1 PKIB PKP2 PLCB2 PLEKHA1 PLXNA2 POLR3D PPAT PPWD1 PRAF2 PSRC1 PTK2B PTPN12 PYCR1 RAB11A RABGAP1 RECK RILP RPS6KB1 SCAF11 SEC14L1 SEZ6L2 SGCE SHPK SIGLEC16 SLC17A7 SLC26A11 SLC7A14 SNX10 SNX22 SPTAN1 SST STK11 TENT4A TGFBR1 THAP11 THSD4 TLE4 TLK2 TNFAIP1 TRIAP1 TUSC2 TXN WDR48 WDR82 YWHAH ZKSCAN8 ZP3
Column: EMS117977-supplement-Supplementary_Data2.xlsx-6235_preselected_GeneSets-Unnamed_460
Caption: run the final BubbleMap analysis, we used a total of 24 selected gene sets (**Supplementary Data 2**)

Genes (160): ACADS ACTN1 ADAM10 ADAM23 ADORA2B AK2 AKAP9 ANKS3 ANXA2 AQP10 AQP4 ARHGAP5 ATP5MC3 AXL BAHD1 BCL2 BIRC5 BIRC7 BNIP3 BOK C6orf120 CAMSAP1 CARD9 CARNMT1 CATSPER4 CCL27 CD40 CDH11 CELSR1 CERK CHMP2B CHMP4A CKAP2 CLCN5 CLIC5 CLN3 COL14A1 COQ10B CSGALNACT2 CYP2F1 DDX6 DEFB103A DMPK DMXL1 DNAAF1 DST DUOX2 EBNA1BP2 EIF4E3 EMILIN1 ERGIC3 ETFA ETV1 EVA1B FCRL5 FLRT3 FN1 FOXG1 FREM2 GALK2 GFRA2 GJB3 GNA14 GNG8 GPER1 GTF2F2 H2AC6 HARS1 HECW1 HMGB1 HMGCS2 HNRNPU HRAS IFNK IFNLR1 IFT20 IL18 IL6 INSR IRX4 ITPR2 KCNJ11 KIAA2013 KICS2 KIF5A KREMEN2 KRTAP10-3 LOX LRP12 LRP4 LYN LYNX1 MAN2B1 MAOA MAP2K6 MAP2K7 MPND MRPS18B MSI2 NANOS2 NDFIP2 NDUFA6 NLGN2 NME2 NOVA1 NPC2 NREP NUP153 OR11H4 OR52E6 PAQR7 PDXP PEMT PLA2R1 PLBD1 PLEKHA1 POLR2L POT1 PPM1F PPP1CB PPP1R16B PRICKLE1 PRKCH PROC PRRT3 PSAT1 PSEN1 PTGFRN PVR QRFPR RAPGEF3 RHEBL1 RHOQ RPL11 RTN4R SBK1 SCN7A SEMA7A SERPIND1 SF3B2 SFXN3 SGCZ SLC26A5 SLC32A1 SLC6A6 SNAPIN SNN SNX10 SRRT SSR3 STIM1 SYNPO2L TBC1D5 THYN1 TOP2B TPD52 TRIL TRIM75 UBA52 WRN
Column: EMS117977-supplement-Supplementary_Data2.xlsx-6235_preselected_GeneSets-Unnamed_461
Caption: run the final BubbleMap analysis, we used a total of 24 selected gene sets (**Supplementary Data 2**)

Genes (155): ABLIM3 ACVRL1 ADAM28 AHI1 ALDH1B1 ANKRD9 AP2A1 AQP3 ARHGAP1 ASB8 ASL ATP2B1 ATXN7L1 BAD BAK1 BCAP31 BCL6 BEST4 BMPR2 C1R CADM1 CALD1 CAMK2A CARMIL2 CCL28 CCNA2 CD58 CD59 CDC25A CETN3 CLIP1 CLN8 COL18A1 COQ10B COQ3 CREB3 DBNL DCTPP1 DDX21 DEFA1 DGKH DGKZ EPB41L2 EPOR FAM13B FAM13C FBXW11 FHIP2A FLCN FMR1 FOXP2 FOXQ1 FZD7 GANAB GFM2 GJB4 GNG12 GPAT2 H2BC15 H3C4 HPS6 HTATSF1 IFIH1 IGF1 IL1B IRF8 IRS2 KIR3DL1 KRT13 KRT80 LANCL1 LGALS1 LGALS3BP LILRB1 LRP2BP LRRC4 LTA LXN MAGED1 MAN1C1 MAP2K2 MAP4K4 MIGA2 MLLT3 MPDZ MRPL23 NFKBIA NOP14 NR1H2 NRARP NRP2 OCEL1 OR52E8 OSBP PABIR1 PAM PF4V1 PIK3CB PKD1 PLOD2 PLS3 POU2F1 PRICKLE2 PRKACB PRRX1 PSMA4 PTGER3 PTGR2 QRFPR RAPH1 RBM41 RFK RHOBTB3 RNF31 RXFP3 S100A2 SAMM50 SCAMP1 SCN9A SCRT1 SGIP1 SLC17A4 SLC2A4 SLC39A7 SLPI SNRNP40 SPATC1 SSR4 STOML2 STX17 STXBP1 SULF1 SYNPR SYT2 TAOK3 TBC1D24 TCEA2 TGFBR2 TIFA TLR4 TMEM243 TNFSF11 TNPO2 TPO TRIM45 TUBG2 UBE2D3 UBE4A UCP1 VCAN VDAC2 VPS36 WNT3 ZCCHC3 ZFP36
Column: EMS117977-supplement-Supplementary_Data2.xlsx-6235_preselected_GeneSets-Unnamed_462
Caption: run the final BubbleMap analysis, we used a total of 24 selected gene sets (**Supplementary Data 2**)

Genes (155): ADAM29 ADCY2 ADRA1A ADRB2 AGPAT1 AGPS AGRP AKAP1 AKR1B10 AP2S1 APEX1 APOA5 ARL1 ATP1B1 ATP2B1 ATXN1 AVPI1 BEST3 BIRC2 BRINP3 BUB3 CACNA2D2 CARD9 CARNMT1 CBY2 CCL3 CCNA1 CD38 CD63 CDC5L CDH1 CDIP1 CDT1 CDYL CEBPB CEMIP CRYGD CTSB DAPK3 DCPH1 DRAM1 DRD2 EFNA1 ELK4 EXOC3 FIZ1 FN1 GALNT10 GALR2 GEMIN7 GIMAP1 GLYAT GPC4 GPX7 GSTA2 HERPUD1 HEXIM1 HK1 HLA-DRB1 HPS1 HPSE HRNR IGBP1 IL17RA IRX4 JUN KCND1 KCNH5 KIF20A KIFAP3 KIRREL3 KRT1 LCE2C LCP2 LEPROTL1 LRP1 MANF MAPKAPK5 MATN2 MCCC1 MDFI MFN2 MIDN MINDY4 MMP20 MROH6 MT1M NFASC NFAT5 NLGN3 NLRP3 NUP50 OGFOD2 OPA3 OR11H6 OR52E4 OXSM P2RY12 PAICS PATL1 PDGFRL PGRMC2 PHB1 PIGW PLEKHA1 PRKCA PRR5 PRX PSME3 PTK2B PTPN6 RBM14 RPL14 RPL18 RUFY3 SAXO6 SEC11A SEMA6A SERPINF2 SESTD1 SH2D1A SKA2 SLC38A7 SLC4A8 SLC6A9 SLU7 SORD SOX10 ST14 TAF15 TBX18 THRA TIFAB TMCO1 TMEM158 TMEM50B TMOD1 TMSB4Y TNF TNFRSF1B TOGARAM1 TOPORS TRAPPC14 TRIM6 TSPAN2 UQCRH UQCRQ USP14 WDR17 WDR45 XDH YWHAQ ZC3H18 ZNF136 ZNF76
Column: EMS117977-supplement-Supplementary_Data2.xlsx-6235_preselected_GeneSets-Unnamed_463
Caption: run the final BubbleMap analysis, we used a total of 24 selected gene sets (**Supplementary Data 2**)

Genes (154): ACP6 ACTB ADAM30 AHCYL2 AIM2 AMOT APBB1IP APOBEC3C APOBEC3G APOL2 ARL1 ARL6IP6 ATF2 ATF6 ATP1B2 B3GAT1 BCAS2 BEST1 BMX BUB1 C3AR1 CABYR CAMK2D CAPN6 CCL11 CCL3L3 CCNDBP1 CD24 CHERP CLCA1 CXCL5 CYP51A1 CYSLTR2 DAO DIABLO DLG1 DMD DNAJC9 DNASE1L2 DNM1L DOCK4 EIF4B EIF4G1 ELANE EPHA7 EVI2B FARP1 FOS FRAT2 FZD5 GABARAPL1 GDF15 GLUD1 GNA14 GNG10 GPR61 GRB2 GRIA3 GRM6 GZMB H4C3 HCCS HDAC1 HELB HHAT HNRNPA1 HOXB13 ICOSLG IFNA16 IFNA21 IL10RA IL17RA IL21R ITM2B ITPR1 KCNE1 KCNJ16 KLF6 KRTAP9-2 LAIR1 LMO4 LPP LTB4R MANSC4 MAPRE2 MAT2A MBNL1 MDFIC MED13 MRPL10 MRPL42 MRPS24 MRTO4 MT2A MTPN MYBPC1 NKX6-2 NOTCH3 NQO1 NR0B2 NRP2 OR56A3 OSR2 PABIR1 PARP8 PARPBP PCDHB16 PLA2G4A PLPP3 PLXNA1 POM121 POU4F1 PPARA PPARD PRDM1 PREX2 PRPS1 PSMA2 PSMD10 PTH1R PTPN11 PTPRJ RAB8A RAB9B RHOB RNF24 ROBO1 RPA3 RPS10 SARM1 SCARA3 SFTPD SLC14A2 SMDT1 SOX13 SPG21 SREBF2 TCEAL9 TIMP2 TMEM44 TMEM9B TMOD1 TNFAIP3 TNFRSF14 TPM2 TPPP TREM1 TRIAP1 TUBA1A UBQLN1 UNC50 WDR83 ZFYVE26 ZNF827
Column: EMS117977-supplement-Supplementary_Data2.xlsx-6235_preselected_GeneSets-Unnamed_464
Caption: run the final BubbleMap analysis, we used a total of 24 selected gene sets (**Supplementary Data 2**)

Genes (152): ACAD10 ADAM32 ANO2 APOBEC1 APP ATP2A2 ATP5PD ATP6V0E2 BCAN BIRC2 BRSK1 BST2 CACNG2 CALM1 CBLL1 CCDC150 CCL4 CCT4 CD36 CDK9 CDV3 CHPF CHRNB4 CLCN7 CNPY2 CREBZF CRIM1 CSDE1 CTBP2 CTSV CUL4A DCD DDX3X DHPS EHD2 EIF2S1 ELL2 EMB FAM43A FGB FMNL1 FXYD7 FYN GABRA3 GALNT4 GALR2 GBP1 GJB6 GLS GMPR2 GPR83 GSTK1 H2BC3 H4C5 HAL HAP1 HAX1 HIPK1 HIVEP2 HNRNPD HSP90AB1 IAPP IFI44L IFNE IFNW1 IGFBP3 IL17RD ITGA1 JARID2 KIF15 KLRB1 KMT2A KXD1 LGALS1 LGALS3BP LGALS8 LGMN LIG1 LIN7C LSM4 LSR MAP10 MAP3K3 MED14 MFN2 MRPS30 NCAM2 NEFM NPL NUCB2 NUCLEOLIN OR10A6 OR6C2 PATZ1 PAX3 PCDH18 PCGF3 PEBP1 PIK3R3 PLIN3 PRC1 PRKAA2 PRKN PSMA1 PSMB3 PSME2 PTPRK RAB12 RASGEF1A RASIP1 RCC2 RELA RPS27A RTN4R RXRB S100A4 SDC1 SETD3 SFRP4 SIK3 SLC15A2 SLC25A37 SLC3A2 SLC4A11 SMURF2 SNRPE SNX17 SPATC1 SRC SRSF10 SRSF11 SRSF12 SSX2IP STAT3 STEAP3 SV2A SYDE1 TBC1D16 TIMCC TMX4 TNFSF13B TRIAP1 TRIM6 UBE4B ULK1 USP2 VAMP8 VAT1L WDR3 WNT5A YY1 ZNF503
Column: EMS117977-supplement-Supplementary_Data2.xlsx-6235_preselected_GeneSets-Unnamed_465
Caption: run the final BubbleMap analysis, we used a total of 24 selected gene sets (**Supplementary Data 2**)

Genes (154): ABI1 ACADVL ADAM33 ANGPT1 AP4S1 ATP5MC1 ATP5ME BAZ1B CCL4L1 CEMIP2 CERS6 CKAP2 CLCN4 COL3A1 COLEC10 CR1 CSF1R CX3CL1 CXCL11 CXCL5 CYFIP1 CYP3A43 DACT1 DIO3 DNAAF2 DUS2 EIF4E ETV5 EXOSC7 FBXW7 FGF4 FHL1 FOXP2 GAS1 GLRA1 GLRX5 GNAI3 GPR6 HAVCR2 HBB HERC5 HEXA HFE HGF HPGD HSPA5 IFTAP IGSF5 IL10 IRS1 KCNMA1 KIF11 KLHL25 KRT23 KTN1 LGALS3 LIMK1 LIN7C LLGL2 LRRC8C LRRN2 LRRTM3 MACF1 MAP3K19 MATK MCF2L MDH1B METAP1 METAP2 METRNL MIMS2 MOB2 MRPL15 MRPS18A MYH8 MYH9 NEUROG3 NMT2 NOD1 NPY NRCAM NRDC OR4X1 PADI4 PALM2AKAP2 PAXIP1 PBX3 PCDHA6 PCSK7 PDK3 PI4KB PLA2G4A PLCB1 POP1 POU4F3 POU5F1B PPP3CC PPP4R1 PPP4R2 PRSS1 PSIP1 PWP1 RAB2A RAB5C RIBC1 RNF11 RNMT RUFY3 RUVBL2 S100A2 SCAF11 SCN1A SCT SEC14L2 SERINC3 SFXN4 SH3GL2 SH3TC2 SLA SLC22A4 SLC22A5 SLC25A20 SLC26A11 SLC26A6 SLC39A2 SLC6A6 SLC9A1 SMAD5 SSX2IP STING1 STX7 SULT2B1 SUMO1 SUPT16H TAB1 TESPA1 TFAP4 TGFBR1 TIMP2 TLR7 TMEM175 TMOD3 TMPRSS2 TNFAIP2 TRAPPC4 TRIB2 TRO TWSG1 UBA52 UGP2 WDR1 WNT10A ZC2HC1A ZNF827
Column: EMS117977-supplement-Supplementary_Data2.xlsx-6235_preselected_GeneSets-Unnamed_466
Caption: run the final BubbleMap analysis, we used a total of 24 selected gene sets (**Supplementary Data 2**)

Genes (152): ABCC5 ACADVL ADAM7 AGER ANKRD50 ANTXR2 APCS ASRGL1 ATP23 BCAM BCS1L BIN3 BIRC6 BTBD9 C6 CASP8 CAV3 CBFA2T2 CCL4L2 CDC42 CEBPD CHCHD10 CHRM1 CIAO3 CLCN6 CPEB4 CPNE1 CRACDL CREB3 CRIM1 CXCL16 CYP1B1 DCAF4 DDX3X DGKK DHFR2 DHRS11 DHRS4 DKKL1 E2F8 EDN1 EEF2K EIF2S1 EMC6 ETFDH FDX2 FKBP1A FOS GABRG1 GAS6 GGTA1 GLMN GOPC GPR183 H2AZ2 H4C13 HCAR2 HIPK1 HLA-DRB3 HNRNPM IFT43 IGF2BP3 IL12RB1 IRF4 ITIH4 KCNV2 KDM6A LAG3 LCN2 LSM1 LSM2 LTBP1 MAL2 MAPK4 MAT2A MIGA1 MOG MRM1 MRPS28 MSL3 MT3 MTM1 MYC NDUFAB1 NELL2 NFAT5 NLRP12 NMB OR5D13 PAF1 PARM1 PARS2 PCDHA7 PCDHB15 PCDHGA6 PFN4 POFUT3 PRSS3 PSMA3 PSMD8 QSOX1 RFC4 RNASE4 RO60 ROBO4 ROCK1 RPL17 RRS1 RUNX2 RXRB SACS SAMD10 SELENOO SFXN1 SIPA1L1 SLC25A19 SLC25A30 SLC25A47 SLC27A1 SLC30A8 SRD5A2 SRI SSH2 STK26 STXBP5L SULF1 TAC1 TAPT1 TBC1D5 TCOF1 TES THY1 TMBIM1 TMEM40 TMOD4 TNIP1 TP63 TPCN2 TRAT1 TREM1 TSR1 UBA7 UBR3 UTRN VAV3 XBP1 XIAP XPO5 YWHAE ZC3H12C ZHX2 ZNF775
Column: EMS117977-supplement-Supplementary_Data2.xlsx-6235_preselected_GeneSets-Unnamed_467
Caption: run the final BubbleMap analysis, we used a total of 24 selected gene sets (**Supplementary Data 2**)

Genes (152): ABCC2 ABCC5 ACTB ACTR3 ADAM8 ALPK2 AP2S1 AP3B1 ASH1L ASPHD1 ATP5F1B BCL11B BTK C11orf91 C3 CALM1 CAPZA1 CARD6 CASP10 CASQ2 CCL5 CCNDBP1 CCT2 CDC25A CDON CHIT1 CIMAP2 CIRBP CLU COLEC12 COP1 COX7A2 CPNE7 CRH CRLF1 CSTF3 DEAF1 DEFB103B DEFB126 DEFB135 DVL3 ECT2 ENOX2 EPHA2 EPHB6 ERRFI1 FGF13 FIP1L1 FLT1 FYB1 GABARAP GJA3 GJB3 GNL1 GOLPH3L GPR107 GRM6 GSN GSTP1 GSTT1 HADH HCN3 HMGB2 HNF4A HOXB4 HOXB9 HOXC4 HRG IARS1 IGF2R IL4R IQGAP1 KLHL20 LAMC1 LYPD1 MAP1LC3B2 MAP4K1 MAPK10 MAPKBP1 MAPT MBL2 MCM3 MDFI MED13 MGAT4A MITF MKRN1 MOAP1 MRPS18C MRPS24 MSI1 NDRG1 NDUFA12 NDUFB7 OGN OR5D16 P2RY10 PALLD PDCD11 PEPD PGRMC1 PIF1 PLA2G4B PLCB4 PSCA PSMD4 PTP4A3 RABEPK RANBP2 RASGRF2 RBMS1 RCC2 RHO RIT2 ROPN1L RPL23A RSPRY1 RUNX1 S100A13 SERBP1 SERINC3 SERPINB12 SHCBP1L SIRT1 SLC25A28 SLC25A36 SLC25A51 SLC27A1 SLC2A10 SLC43A1 SLC6A11 SNX14 SORL1 SRGN ST7 STX4 SULT1C4 TAF5L TBC1D10C TGFA TIMP2 TMED3 TMUB2 TPSB2 TRIM11 TWIST1 VAV1 VEGFA WSB1 ZBTB25 ZMIZ2 ZNF384
Column: EMS117977-supplement-Supplementary_Data2.xlsx-6235_preselected_GeneSets-Unnamed_468
Caption: run the final BubbleMap analysis, we used a total of 24 selected gene sets (**Supplementary Data 2**)

Genes (153): ABHD14A ACAP1 ADAM11 ADAM9 AIF1 ALOX12B ANGEL2 AR ARPC5L ASB1 BCAP29 BCL11A BCL2L13 BMP10 CACNG4 CALR CAPS CASR CCDC102B CCL18 CCL7 CD47 CDK11A CFP CHML CHMP2A CILK1 CLDN20 COG5 CRX CXCL2 DDX39A DHRS12 EID2 EIF4EBP2 ENTPD2 ERAS FASTKD4 FAU FBXW11 FECH FHL3 FOXP1 GABBR2 GFM2 GHRHR GNB3 GP9 GPR119 GUCY1A2 HDC HOXB7 HSPA8 IFITM3 IFT56 IL5RA IRF2BP2 IRF5 ITCH ITGAE JAG2 KAT2B KCTD9 KIFC3 KLHL8 KLRF2 KREMEN2 LAMB3 LILRB2 LRWD1 MAP3K8 MAPK13 MAPKAPK3 MAS1 MFSD6 MGAT5 MMGT1 MOB1A MPV17L2 MPZL1 MTCH2 MYH2 NDUFB1 NEK3 NINJ1 NKAIN3 NNT NOTCH4 NRARP OAS2 OMG OR5W2 OTULIN PHC1 PIP5K1B PLAU PNLIPRP2 PNN PPA2 PPARG PSME1 PTPN14 PTPN9 RAB1A RAB31 RASD1 RFTN2 RHPN2 RNF103 RNF144B RPL11 RPS3A RRP9 RUNX2 RXRG S100G SDC4 SGPP2 SH2D6 SIX5 SLC16A2 SLC4A2 SLC9A1 SMAD5 SMIM43 SMS SNTB2 SP1 SP100 STAT6 STAU1 SYCE2 SYN3 TAF8 TBC1D10A TBXAS1 THBD THRAP3 TIMM17B TMEM107 TMEM59 TREML1 TSC22D3 TTC34 U2AF2 UBTF UQCR11 VAMP2 VCPIP1 VPS8 WDR73 YWHAH ZCWPW1
Column: EMS117977-supplement-Supplementary_Data2.xlsx-6235_preselected_GeneSets-Unnamed_469
Caption: run the final BubbleMap analysis, we used a total of 24 selected gene sets (**Supplementary Data 2**)

Genes (152): ADAMDEC1 AFF4 AKT3 ANKRD36B ANO6 AP3B1 ARHGAP17 ARHGAP27 ARID1A ARMCX3 ATP11A ATP5F1C BATF BIN3 BMP2 BOP1 C2 C5AR1 CAMK2A CAP1 CCDC28B CCL14 CCL8 CD74 CD83 CDK11B CEP44 CES3 CLEC2A CLIC1 CLK1 COTL1 COX7A2 CPT2 CST8 CYC1 DHX9 DMPK DUSP4 DYNLL1 EID1 ERCC5 ERP29 ESR1 F2R F8 FAM86B1 FN1 FTSJ1 GCLM GGT6 GJB5 GLS GRIA4 GSR GSTP1 H3C7 HARS1 HCFC2 HEBP1 HES1 HLX HP INPPL1 IRF6 IRF7 KHDC4 KLF3 KMT2C LEP MAD1L1 MAP3K1 MASP2 MCOLN2 MED13L METAP1D MICOS10 MSANTD3 MYLK NBEAL2 NCSTN NDUFA9 NDUFAF5 NFIA NOD1 NOP16 NPR1 NSG1 NUSAP1 OCIAD2 OR5M11 OR8H2 PCDH9 PCDHA8 PCDHB8 PDCD1LG2 PDGFRA PERP PIK3R3 PLIN5 PLPP3 POLR3H PPIF PPP3CB PRKD2 PRPH PSAT1 PSMB9 PTGER2 RAPGEF3 RHEBL1 RNF182 RPL4 RPP14 RTKN S100A8 SCYL2 SEC24C SERPINF2 SESTD1 SFXN4 SGCA SHMT2 SLC17A8 SLC30A7 SLC9B2 SLF2 SMAD2 SORBS2 SOX9 SPEM1 SRP14 SSTR2 ST3GAL1 SYK TBP TLN1 TMEM221 TMEM62 TNC TNFRSF21 TOP2A TRIM34 TRPV4 TUFM VDAC3 VPS11 WNT6 XRN1 YWHAG ZBTB14 ZFYVE26
Column: EMS117977-supplement-Supplementary_Data2.xlsx-6235_preselected_GeneSets-Unnamed_470
Caption: run the final BubbleMap analysis, we used a total of 24 selected gene sets (**Supplementary Data 2**)

Genes (151): ADAMTS1 ADGRF4 ADIPOR2 AGTR2 AIMP2 AKIRIN2 ALDH6A1 AREL1 ARF1 ATG12 ATP6V1E1 AVPR1A CACNA1A CALM3 CAMK1D CAMKK1 CCNC CELF4 CFC1 CHRNA4 CLIP1 CMTM5 CNN3 CNNM4 COL1A2 CRABP2 CRADD CRISPLD2 CRNN CSNK1A1L CTPS1 CTSA CYBB DCBLD2 DCHS1 DDAH1 DDX23 DEFB107B DHH DLK1 DNASE1L1 DNM1L DTX1 ECHS1 EPO ERLIN1 ERP29 FAM216A FCGR3A FDFT1 FOXJ2 FRAS1 FZD5 GRM1 GRM2 GSPT1 H3C10 HBEGF HECTD2 HLTF HOXB6 HSD17B4 IGSF21 INHBB INPP5B INSR INTS10 JPH4 KLHL1 LEPR LMOD1 LOC102724197 LRFN2 LRRC8A LTB MAP3K14 MAPK10 MAT1A MCM7 MDM2 METTL13 MMGT1 MRPS31 MTFR1 MYO5B NATD1 NDUFA12 NDUFAF6 NDUFB11 NDUFS8 NECAP2 NME1 NT5E OCA2 OR51A7 OR8H3 P2RX5 P2RX7 PACRGL PAK6 PAQR4 PCDHB12 PCM1 PGK1 PHF10 PHF20L1 PIK3IP1 PLSCR1 PLXNA2 PODN POU2F1 PRKCA PRUNE1 PRX PSMB2 PUM2 RAB30 RAET1E RAP2C RARA RHOT2 RPL24 RPS25 RPS4X SELENON SELENOS SERPINB10 SLC15A3 SLC25A2 SLC4A9 SLC6A3 SNAI2 SNRPE SOCS5 SPATA2 SPN STAT5B SYK SYNGR3 SYT4 TAF7 TBC1D30 TMEM229B TNFRSF1A TOP2B TRIM39 UBE2E3 UBE4B WDR97 YIPF6 ZBTB18
Column: EMS117977-supplement-Supplementary_Data2.xlsx-6235_preselected_GeneSets-Unnamed_471
Caption: run the final BubbleMap analysis, we used a total of 24 selected gene sets (**Supplementary Data 2**)

Genes (152): ABCF2 ACTN3 ACTR3B ADAMTS10 ADPRH ANTKMT ANXA4 ANXA5 ARPC2 ASB6 ASPG ATP6V0D1 ATP6V1C2 ATXN10 AXIN2 B3GLCT BBOX1 BEND4 C12orf57 CA7 CBFB CCL15 CCT5 CD40 CD69 CD93 CEACAM5 CENPW CFC1B CLN8 CLTC COL12A1 COL16A1 COX7A2L CPB2 CPNE1 CPNE5 CRHR1 CTAG2 CYP27B1 CYRIA DEFA3 EBF3 EEF1D EIF2B1 ELAVL4 EXOSC6 F8 FABP3 FAM120AOS FOS FOXC2 GABPB2 GFER GJA1 GJA3 GPD2 GSTA3 HCCS HEPACAM2 HILPDA HJURP HOXA11 IFIT5 INPP5K IRAK4 KCNK10 LAX1 LIPG MAGED2 MAP2K3 MATN2 MBOAT1 MICB MORC2 MRPS17 MYLK4 MYOM1 NCK2 NDRG4 NDUFB2 NFKB1 NOD2 NPHP3 NRXN1 NUDT1 OCA2 OR10K2 OR5T3 PABPC3 PAM PCDH9 PCDHA9 PCDHB11 PHB1 PML POLR2L PPP1R12A PREX1 PRKACA PROS1 PSAP PSG4 PSME1 PXDN RAG2 RBM4 RCAN2 RIOX1 RPGRIP1L RPS18 S100B SCRN1 SDC2 SDR16C5 SH3GLB1 SLAMF1 SLC31A1 SLC39A5 SLC5A3 SLIRP SLITRK6 SNRPG SNTA1 SOX12 SPATA7 SRSF5 STARD13 STAT3 STRA6 SYDE1 THYN1 TMEM71 TMEM9 TNIP1 TNRC6B TOM1L1 TRIM33 TRPM4 TSPAN14 TUBB2A TUT4 TXN2 TYRO3 UBE2A VASN VNN2 VSIG4 WHAMM WIPI2 YWHAZ ZBP1
Column: EMS117977-supplement-Supplementary_Data2.xlsx-6235_preselected_GeneSets-Unnamed_472
Caption: run the final BubbleMap analysis, we used a total of 24 selected gene sets (**Supplementary Data 2**)

Genes (149): ABCA3 ABCC4 ABHD4 ACTN4 ADAMTS12 ADAMTS8 AKT2 ANKRD12 ANKRD37 ANXA1 AP2A2 AP3B1 ARRDC3 ATP6V0A4 AUH BAALC BAX BCL2L1 BMAL1 BMP6 BRS3 CD163L1 CDH6 CDK5R1 CDKN1C CFAP70 CHRD CIRBP CNKSR3 CNST COL4A2 CRIM1 CX3CL1 DAPK1 DEFB128 DLL4 DNAJB11 DRD1 EDNRB EEF1B2 ELFN2 ELOVL1 ESYT3 EZH2 FABP4 FGR FLOT1 FOXL1 G3BP2 GOLGA7B GPBP1 GPHN GPR173 HAUS4 HES1 HES6 HOXA1 HRK HSPG2 IBSP IL10 IST1 KIAA1191 LPP LSM12 LTBP1 MAD2L1 MAFG MAGEE2 MATK MCOLN2 MCTP2 MEOX2 MEPCE MICA MID1 MRM3 MRPS14 MSRB1 MX1 NDUFA3 NDUFS4 NEDD4 NLRP1 NRAP NRP1 OPTN OR51M1 OR5B17 OR5T1 OSMR OTULIN PAIP1 PALM3 PAWR PDGFC PIK3C3 PIK3R3 PLAAT3 PLEKHF1 PLEKHG4 PLP1 POLR1C POLR2E PRMT3 PROS1 PSMD2 PSME2 PTPRC RAB11A RAD51 RDH14 RFX3 RHOH RNF19A RPL13A RSPRY1 RUNX1T1 SALL4 SATB1 SCN1B SDHAF3 SEC11A SFMBT2 SH3YL1 SLC1A6 SLC25A21 SLC25A33 SLC25A53 SLC38A2 SLN SS18L1 STAB1 TACC2 TARBP2 TCIM TIMM17A TM7SF3 TMEM151A TMEM79 TNF TPRKB ULBP2 USF1 VSIG10 VTN WNT3A WNT5A YIPF5
Column: EMS117977-supplement-Supplementary_Data2.xlsx-6235_preselected_GeneSets-Unnamed_473
Caption: run the final BubbleMap analysis, we used a total of 24 selected gene sets (**Supplementary Data 2**)

Genes (148): ACADSB ADA ADAMTS13 ADIPOR2 AGFG1 ANXA2 ARHGAP1 ARHGAP12 ARHGAP20 ATP6V1E1 ATXN1 AVPR1A B3GAT3 BCKDHA BCL2L12 BLM BMP6 BSG BTRC CA10 CACNA1C CAMKV CAPN1 CAV2 CCDC13 CCNK CD38 CDK1 CDK5RAP2 CDO1 CHMP2A CHRDL1 CHST14 CIB2 CLCN5 CLIC5 CMPK2 CNOT10 CNOT6L COA3 COL7A1 CPNE8 CRCP CSNK1G3 CYCS CYFIP1 CYSLTR1 DEFB103B DENND4A DHCR7 DIAPH3 DRD4 DTNB DYNLT3 EFNB1 EFNB3 EIF3L ELMO2 ELOVL5 EPHA7 FYN GARRE1 GEN1 GJB1 GNAQ GOLM2 GOT2 GPRC5B GRIN2C H2AC16 H2BC3 H3C1 HFE HHIP HLA-DRA HMGCS1 HPSE2 IFNA21 IL17RC INHBB IRX2 ITPKA ITSN2 LMAN2L MACIR MAPK8IP3 MEIS2 METAP1 METTL21C MINPP1 MRPS17 MT3 MYH2 NCAN NDUFB6 NFKB2 NLRX1 NME4 NOS1 OR8K1 PCDH7 PCDHA2 PFKFB3 PGF PINK1 PKP4 PLVAP POP1 PTGS2 PTP4A3 PYCARD PYCR2 RAB5B RAD1 RHBDL1 RPL6 RPS16 S100A1 S100A9 S1PR1 SERPINE2 SHMT2 SHOX2 SLC26A5 SLC2A12 SLK SNCA SRSF1 STOML2 SYBU TBX21 TCEAL3 TJP1 TMEM88 TMX1 TNFRSF11A TRIM47 TXN TXN2 UBA7 UBALD2 UFC1 VASP VAV2 YIPF7 ZBTB18 ZDHHC2 ZNF512B
Column: EMS117977-supplement-Supplementary_Data2.xlsx-6235_preselected_GeneSets-Unnamed_474
Caption: run the final BubbleMap analysis, we used a total of 24 selected gene sets (**Supplementary Data 2**)

Genes (153): AAK1 ABCF3 ABCG5 ABHD17B ACIN1 ACOX1 ACTR1B ACTR3 ADAMTS14 ADAMTSL5 AK3 AKAP1 ALOX5 AMHR2 ANO1 ARL8A ATL3 ATP1A1 ATP5MF ATP6V0B AVP BAD BTBD9 CASP8 CAST CCL19 CCR8 CD36 CHRDL2 CLEC4E CLEC7A COX8A CPA3 CSNK1G1 CXCL11 DDIT4 DKK1 DLG1 DUSP10 EEF1A2 EIF2B3 EIF2S1 EMP1 EPOR ERBB4 EREG EXT1 FBLN2 FBXW7 FGR FOCAD FOXA1 FSD1L FUCA1 FXYD2 GALR2 GHDC GINS2 GOLM2 GPM6B GPR107 GRB2 GSTA1 H4C3 HGFAC HIP1R HNF4A HNRNPA0 HSP90AA1 ICAM5 IFNG IRF4 ITGB3 KANK1 KLF6 KREMEN1 LYZ MAS1 MELK MGAT1 MICU2 MINK1 MPP1 MRPS17 MVB12A N4BP2L1 NCK1 NIPAL3 NPAS4 NRROS NUDT1 OR5M9 OXT PCDHA3 PDK4 PEAR1 PHC3 PHEX PKD1 PLTP POC1B POLR1C PRDX5 PRELID2 PRNP PROM1 PSMB4 PSMB5 PSME2 PTGER4 PWP1 RAB20 RAB30 RAB42 RAB6B RASD2 RAVER2 RBIS RHOT2 RPS6KA3 SERPINE2 SFXN2 SHH SIX1 SLC26A6 SLC39A7 SLC6A4 SOSTDC1 SPARC SQOR SRP14 SRSF11 STK26 STX4 SULF2 SURF4 TBC1D10B TBX5 TECTB TGFBR1 TIAM1 TMEM59 TOMM7 TRAFD1 TRAP1 TRPV4 TSHB UBE2D3 UBE2F VAV2 VCL VPS13B ZFP36L1
Column: EMS117977-supplement-Supplementary_Data2.xlsx-6235_preselected_GeneSets-Unnamed_475
Caption: run the final BubbleMap analysis, we used a total of 24 selected gene sets (**Supplementary Data 2**)

Genes (146): ABR ADAMTS15 AFP ALDH16A1 ANK2 ANKRD28 ARHGAP20 ARL4C ARPC3 ATF3 BAIAP2L1 BMP1 BMP5 BTG2 CASC3 CCKAR CCL23 CCND2 CDCA7 CDH10 CDH9 CEP164 CFAP276 CFHR5 CFI CHST1 CLCF1 CLDN5 CNRIP1 CORT CPEB3 CRIM1 CTDSP1 CTNND1 CXCR4 DAB2 DEPDC1 DHTKD1 DIAPH1 DIS3L2 DNMT1 DRAM1 EID1 EML5 ERGIC3 ESYT2 FIBIN FN1 GAB2 GART GBA1 GLRX GZMH HDAC9 HDLBP HHAT HHIP HPR IFITM10 IFNL1 IGFBP6 IL17RA IL18BP IMMT IPO11 IRF7 ITGB4 KIAA1549L KIR2DL3 KLF6 LCK LMO4 MAPK10 MBOAT7 MDM2 MED26 MEOX2 MGST2 MGST3 MIER3 MKNK1 MMP19 MRPL12 MRPL16 NAXD NCAPH NDUFA9 NECTIN2 NFIB NFIX NOS2 NUPR1 OAS3 OR9G1 ORAI3 PACRG PALM2AKAP2 PAOX PCDHA4 PDE5A PHB1 PKD2 PRDM2 PSMD3 PTGR1 QRSL1 RAB20 RASGEF1B RCAN1 RENBP RHOD RILPL1 RNF126 RNF41 RPL6 RTCB RTP3 SEC16B SEMA4A SLC25A42 SLC2A13 SLC9A1 SLC9A5 SMPX SOCS6 SOST SPINK5 SPPL3 SPRED2 STX1A SULT1C2 TAF2 TARS2 TAS2R30 TCP11L1 TGFB2 TLCD4 TMEM114 TMEM63A TPRA1 TRADD TTLL1 TTN UNC13D UROD WDR7
Column: EMS117977-supplement-Supplementary_Data2.xlsx-6235_preselected_GeneSets-Unnamed_476
Caption: run the final BubbleMap analysis, we used a total of 24 selected gene sets (**Supplementary Data 2**)

Genes (148): ABCC3 ABRAXAS2 ACBD5 ADAMTS16 ADCYAP1 ADD1 ADRA1A ADRA2B AFM ALDH3A2 ANKRD1 APOA4 APOA5 ARIH1 ARL2 ASF1A ATP6V0D2 BLVRB BMP4 C1orf210 C22orf15 C4BPB C9 CAP1 CAV3 CBX4 CCDC71L CES2 CGNL1 CLEC9A CLPTM1 CNTF COPZ1 CREBBP CRX CRYZL1 CSNK1D CXCL2 CYB5R3 DACT1 DNAI2 DPEP1 E2F4 EIF2S2 EML4 EPHX1 ERBB2 FAM131A FAM169A FASTK FAU FSCB G3BP1 GATA5 GJB1 GPKOW GPR162 GSTT1 GTF3C3 GUCA2A HAS2 HIC1 HIRIP3 ICAM4 IDO1 IKZF1 IL6 IRAK4 JAG1 JUNB KCNE4 KCNJ5 KIAA0513 KIFC3 KLK6 KNCN LDLRAP1 LEKR1 LMOD3 MAP1A MC4R MED13 MFN2 MITF MOAP1 MRPS18C MTPN NDRG2 NDUFAB1 NDUFB11 NLRC5 NOP2 OR11H4 OR2C3 OR5AK2 PCDHB11 PCID2 PFN1 PHB1 PHF8 PIR PLA2G2D PLVAP PSD PTPN2 PTX3 PURA PYGM RHEX RIN2 RPS13 RSAD2 RUVBL1 SART1 SDHA SHMT1 SLC22A11 SLC25A27 SLC35G2 SLC39A8 SNX1 SNX33 SRF STAMBP STAT3 STAT5B STON2 STX5 SUCNR1 SUGT1 SUMO1 TAP2 TAX1BP3 TGIF2 TKT TLR8 TMEM154 TMEM86A TNKS2 TRIM29 TSPAN13 TXLNA UBA1 UBR4 UVRAG VAV3 VPS39 XRCC3
Column: EMS117977-supplement-Supplementary_Data2.xlsx-6235_preselected_GeneSets-Unnamed_477
Caption: run the final BubbleMap analysis, we used a total of 24 selected gene sets (**Supplementary Data 2**)

Genes (145): ABCB1 ACAT2 ACVR1B ADAMTS17 AIFM1 AK2 AMBRA1 ANXA6 AP1S2 ARFRP1 ATF5 ATP2A2 ATP6V1A ATP7A BMP5 BOD1L2 BOK CACNA1A CALCA CCNDBP1 CD79A CHDH CHLSN CKM CKS1B CNIH2 COCH COL19A1 CPT2 CRHBP CST3 CTNNB1 CYB5R3 CYSTM1 DEFB106A DLST DPY19L3 EGR4 ELOVL6 EMP1 FAU FBXO6 FCHSD2 FERMT2 FLRT3 FXYD4 GABRA5 GATA1 GATA6 GNG12 GRB14 GULP1 HAND1 HIPK1 HIVEP2 HLA-DRA HSD17B4 IFI30 IFNA2 IFNG IFNK IKBKB IMMT IRF1 ITM2C IVD JUN KCNC1 KCTD13 KLHL25 KLHL41 KRTAP4-4 LIG3 LIMK1 LMX1B LPAR1 LPP LY75 MAP1B MGLL MISP3 MRPS10 MYO18A NDUFS4 NEDD4L NEMP1 NEXMIF NLRP10 NRAS NUP155 OPRM1 OR1B1 OR5B2 PAK1 PAQR7 PCDHA5 PDE12 PDGFA PDK2 PDZK1IP1 PITPNM1 PNRC1 POMC POSTN PPT2 PRKCQ PTGS2 PTHLH PTS PWWP3B RAB11B RARA RHBDD3 RPL29 RPS27A SCG2 SHANK1 SLC16A6 SLC16A7 SLC17A8 SLC25A12 SLCO2A1 SRR ST3GAL1 STARD3 THRSP TIMP3 TNFRSF1A TNFSF9 TNKS TPM1 TPM2 TPM4 TRAM2 TRMT10A TUBA1B TUBGCP5 TXN UBA3 UNC93B1 USP5 VARS1 YWHAQ ZBTB5 ZNF7
Column: EMS117977-supplement-Supplementary_Data2.xlsx-6235_preselected_GeneSets-Unnamed_478
Caption: run the final BubbleMap analysis, we used a total of 24 selected gene sets (**Supplementary Data 2**)

Genes (148): ACBD3 ADAMTS18 ADAMTS5 AGO2 AHNAK AIM2 ANAPC10 ANGPT1 ANK3 ANKZF1 AP2B1 APOOL ARPC1B ARPC4 ATP5MC2 ATP8B4 BAG4 BCL2 BCL2L2 BCL6 BID BTG1 C8G CACNA1D CARD9 CCT6A CD8B CDCA8 CERS2 CHERP CHN1 CLIC4 CLU COL4A2 CPXM1 CRISPLD2 CRLF1 CXCL12 CYB5D1 CYP11B2 CYP4V2 DDOST DENND2B DPP8 DPYSL3 EIF3K ELOC EPS15L1 ETS2 EVPL F2 FBXL3 FCER1G FYN GABARAPL2 GABRG2 GALNT14 GRM5 GSK3B H2AZ1 H3C10 HAPLN4 HBEGF HK2 HNRNPDL HOXA9 HOXC8 IFNW1 IQSEC3 KATNB1 KRT19 KRT8 KY LACRT LAMTOR1 LARP4B LIMCH1 LIN7C LRP5 LRRC58 MEOX2 MFN2 MGST1 MIF MOK MPC2 MRC1 MRPL58 NFE2L3 NLRP3 NOL4 NOLC1 OR2J1 OR5B12 OSER1 P2RY4 PCDHGA5 PCGF1 PDCD5 PDX1 PHEX PHLDA2 PLA2G5 PLOD1 PLPBP POLR3K PPAN PRODH2 PTGR1 PTPRJ PTX3 RANBP1 RRS1 RUNX1T1 RYR1 S100A4 SCGN SCOC SELENOS SERAC1 SF3B3 SGCG SKIC8 SLC14A2 SLC25A18 SLC9A6 SMDT1 SPHK2 STAT1 SULF1 SYT1 TKTL2 TLR8 TMEM138 TNFRSF18 TNS1 TPM3 TRAF3 TRIM36 TUBA4A UBE4B VWCE WNT5A YBX1 YWHAG ZAP70 ZNF354A ZNRF2
Column: EMS117977-supplement-Supplementary_Data2.xlsx-6235_preselected_GeneSets-Unnamed_479
Caption: run the final BubbleMap analysis, we used a total of 24 selected gene sets (**Supplementary Data 2**)

Genes (145): ABCC1 ACAT2 ACO1 ACTR2 ACVR2A ADAMTS19 ADRA2C ANO1 AP1S3 ARFGEF1 ARFGEF3 ARHGEF10 ARL10 ASAH1 ASIC3 ATG2A AXL BABAM2 BCKDHA BMPER BUB1B C11orf87 C2CD3 C5orf15 CD320 CEBPE CLIC4 CMTM5 CMTM6 COA4 COL5A1 COPS5 CPEB4 CRLF3 CSTF2T CTTN CTTNBP2 CX3CL1 CXCL16 CYP11A1 CYRIA CYTL1 DBT DEFB104A DHPS DKKL1 EPCAM EPHA7 ERAP1 F11R FGFR3 FOS FYN GALR2 GCC2 GJD3 GLS GLYR1 GPR65 GRB7 GRM8 GSTK1 H2BC13 H3-3B H3C11 HK3 HLA-DRA HNRNPA3 HPX KCNIP4 KCNJ1 KCNJ14 KCNJ2 KCTD3 LCE2B LIPF MACROH2A1 MBD5 METTL26 MLEC MPEG1 MPO MRPL44 MRPS6 MVB12B MYH10 MYOF NAGLU NBPF3 NDEL1 NDUFV2 NEDD8 NMBR NPPB NR2F1 NUCLEOLIN NUP88 OGN OR5AN1 OSM PAXX PCDHA1 PDRG1 PLBD2 PPL PPP1R12A PSMA3 PSMD5 PTGIS QRICH1 RABEPK RBFOX1 REP15 RGS12 S100A14 SBF2 SCPEP1 SHH SIK1 SIRT1 SLC4A11 SMOX SNCAIP SNX1 SPNS2 SPRR3 SSTR3 TCF4 TEX14 TLE4 TLL2 TMEM143 TOGARAM1 TOM1 TP53I3 TRIM28 UBE2E2 UBL4B ULK2 VPS37B VPS72 WFDC12 WIPF3 ZNF217 ZNHIT1
Column: EMS117977-supplement-Supplementary_Data2.xlsx-6235_preselected_GeneSets-Unnamed_480
Caption: run the final BubbleMap analysis, we used a total of 24 selected gene sets (**Supplementary Data 2**)

Genes (148): ABCA8 ACOX2 ACTA1 ACTN1 ADA ADAMTS2 ADCYAP1 AGPAT1 ALDH3A2 AMMECR1 ANAPC13 AP2B1 APOE ASRGL1 ASTN1 ATP5F1B ATP6AP1 ATR ATXN1 AUH BAD BAHCC1 BARD1 BLVRB BTBD1 CACNA1S CARMIL1 CBS CBX3 CCNB1 CD1A CD24 CD274 CD52 CETP CHMP1A CHMP2A CHRNA10 CKM COL5A1 COPS7A CRNN CRYBB1 CXADR DAPK1 DDIT3 DDX41 DEFB110 DIABLO DKC1 DMKN DUSP14 E2F8 ENOPH1 EPB41L2 FBLN5 FCN2 FES FIG4 FLI1 GABRA3 GBA1 GEMIN2 GMIP GNGT1 GNL3 H2BC12L HK1 HLA-DRB1 HLA-DRB3 HLX IFNA17 IFNAR1 IGL IL23A JAK2 JOSD1 KCNJ13 KCTD5 KPNA2 LRFN4 LY75 LY9 MAOB MCHR1 MCUB MGST2 MLPH MPC2 MPO MRPL51 MRPS9 MSH2 MVB12A NBL1 NECTIN3 NFKBID NHLH1 NKD2 NRK OGFOD3 OR4D9 PABPC1 PAH PAPPA PEA15 PGAM2 PIAS1 PSMA3 PSMC1 PSMD4 PTGIS PWWP3B RAB21 RASGRP3 RHBDL1 RNF31 SCD SGCD SGIP1 SIGMAR1 SLC20A1 SLC25A12 SLC2A12 SLITRK3 SOX15 SRRM4 SSH2 STK39 STN1 SUOX SYK SYN1 SYT5 TAF9 TARDBP TMCO1 TMEM147 TMEM62 TPM3 TRIB1 TSSK4 UGT2B15 UTP4 VPS37C VSIG4 WNT11 ZNF703
Column: EMS117977-supplement-Supplementary_Data2.xlsx-6235_preselected_GeneSets-Unnamed_481
Caption: run the final BubbleMap analysis, we used a total of 24 selected gene sets (**Supplementary Data 2**)

Genes (144): ABCA8 ACOX2 ACTL7B ADAMTS20 AKTIP ALDOA ALX4 AMELX APOOL AQP11 AREL1 ARPC2 ATXN1 BEND5 BHLHE22 CALM2 CCL13 CCN1 CCR5 CEBPD CFTR CHPF2 CITED1 CITED2 CLEC4A COA3 COLGALT2 COPS7B CORIN COX7B CPB2 CRY2 CSF1 CUL3 CXCL12 CYP11B1 CYP4F2 DHRS3 DKK1 DNAAF5 DTD2 DTX3L DTX4 EEF1A1 EFR3A ENTPD2 ERBB3 ERCC6 FASTKD4 FKBP8 FOS FRG1 GAPDHS GGTLC2 GLDC GOLGA7 GSDMD H3C11 HAUS3 HCN4 HDAC2 HESX1 HNRNPLL IL18 ITGA7 ITGB4 JAK2 JSRP1 JUNB KCTD7 KDM1A KPNA4 KRT16 LILRB1 LIPA LONRF2 LRRFIP1 LUM MACF1 MCL1 MEGF10 MKKS MPC1 MRGPRE MUC1 MVP MYO9A NDRG1 NEFL NFAM1 NFATC4 NGFR NIPSNAP3A NNT NOTCH1 OR10V1 ORAI3 OTULIN PAM PCDHA1 PDCD1LG2 PDK4 PEX11A PI4K2A PLEKHA1 PSEN1 PSME3 PTGIR PYM1 RBFOX1 RCC2 REPIN1 RET RND1 ROBO1 RORB RPAP1 RTP1 RWDD4 S100A12 SELENOP SEMA4D SLC9A9 SNUPN SOCS7 STXBP1 SYTL4 TADA2A TAF4B TCF21 TG TMEM127 TMEM65 TRAPPC1 TRIM28 TSC22D1 TUBA4B USP36 VAMP7 VOPP1 VPS26C WBP2 WSB1 ZNRF1
Column: EMS117977-supplement-Supplementary_Data2.xlsx-6235_preselected_GeneSets-Unnamed_482
Caption: run the final BubbleMap analysis, we used a total of 24 selected gene sets (**Supplementary Data 2**)

Genes (145): ACTR1A ADAMTS3 ADGRF1 ADGRV1 AEBP1 AGBL4 AGO3 AHNAK2 AHRR ANXA6 ARL6IP4 ATP2B4 ATP6V0C ATP6V0E1 BCAS3 BOK BRSK1 CAST CAV3 CCND1 CEMIP COL4A1 COX17 COX5B COX6C CPEB1 CRADD CSF2 DISP3 DLC1 DOC2B DYNAP EEIG1 ELAVL4 ENO2 ENPP1 EXTL3 FAM133A FCER1G FERD3L FGF22 FNBP1L FOXG1 FUT9 FYB1 GADD45B GAPDH GGT7 GLDN GMPR2 GNG4 GNPDA1 GUCY2F HAPLN4 HERPUD2 HLA-DQA1 HPRT1 HRH1 ICA1 IFNA1 IFNW1 IL10RB IL18 IL33 IL6 ITGA8 KCNJ5 KCTD8 KIAA0513 KIF4A KPNA3 KRT75 MAN2A1 MAPK14 MAPK9 MDN1 MFN2 MOSPD1 MRPL46 MSH4 MTURN NCAM1 NEDD8 NEDD9 NHLH2 NUP93 OLFML3 OR6X1 PCDHA3 PCYOX1 PFDN5 PFN1 PLA2G4B PLEKHB2 PMAIP1 POMZP3 PPIC PRKAG1 PRKAG2 RABEPK RANBP9 RFX1 ROMO1 RSAD2 RUSC2 SAMD8 SART1 SCARB1 SCIMP SERPINA10 SERPINB8 SLA SLAMF1 SLC1A3 SLC25A12 SLC25A42 SLC2A4 SLFN13 SPDYE1 SSB STAP1 STAT6 STK10 STX7 SYK TBX19 TCIM TMEM243 TOX TPM1 TPRG1L TRAPPC3 TREML1 TSPAN13 TSPAN32 UBE4B ULBP1 UNC79 UPK1A VEGFA VPS52 WNT16 WNT4 ZC3H12A ZNF93
Column: EMS117977-supplement-Supplementary_Data2.xlsx-6235_preselected_GeneSets-Unnamed_483
Caption: run the final BubbleMap analysis, we used a total of 24 selected gene sets (**Supplementary Data 2**)

Genes (141): ABCA12 ADAMTS4 ADSS2 AGBL4 AJUBA AK3 ALDH5A1 AMIGO3 ANO1 ANTXR2 APTX ARPC1B ARPP19 ASNS ATP5F1A ATP5ME ATRX BRAF C1QTNF1 C5AR1 CCL14 CCL22 CCT3 CD151 CD3G CEP76 CLC COQ3 CPT1A CRHR2 CSF3 CSRP2 CXCR3 CYC1 DAGLB DEFB103B DHX9 DLGAP1 DRAM1 DSPP EWSR1 FAHD1 FAM219A FAM76B FCRL5 FGF17 FHOD1 FOXN3 FXYD1 G3BP2 GALE GNG2 GOT2 HK2 HLA-DPA1 HLA-G HMGB1 HS3ST6 IGFBP6 IL4R IMMT JMJD6 KBTBD12 KCNJ2 KCNK9 KCNQ4 KRT71 LAMA1 LARP6 LMAN2 LMNA LTBP1 MAP2K2 MAP2K6 MAPKAP1 MEGF9 MPV17L MSH5 MTERF1 NEDD8 NIP7 NPAP1 OFD1 OMP OR6M1 OR9A2 PARK7 PDK4 PECAM1 PPP2R1A PRPF8 RAB32 REG3G RGMB RNF144B RPL11 RPL15 RPL28 RPL9 RPS27 RXFP4 S100A13 S100A8 SBF2 SCGB1D1 SDK1 SEC22A SEMA3C SGCB SH3BGRL3 SIN3B SLC25A14 SLC9A1 SLPI SMAD7 SNAPIN SNX11 SOCS2 SPINK5 SPRED1 SPRR3 SPSB4 SRP19 STAT5B STK10 SVOP SYT15 TCEAL9 TIFA TIMM17A TNFRSF9 TSPAN3 TUBA4A UFD1 UPK1A USP2 UVRAG WDR75 ZC3H11A ZC3H12A ZP3
Column: EMS117977-supplement-Supplementary_Data2.xlsx-6235_preselected_GeneSets-Unnamed_484
Caption: run the final BubbleMap analysis, we used a total of 24 selected gene sets (**Supplementary Data 2**)

Paper: PMC7610367 (part 25 of 42)
